Source: Rummagene, which extracts columns of genes from supplementary tables. Genes are given as human symbols even where the study used another organism, and not in the table's order.

Genes (7): ATM, POLG, SYNE1, MTTP, SACS, CYP27A1, NPC1
Column: v1.xml-Table_6-Mutation

Paper: PMC10354692
